Paper: PMC10804933 (part 10 of 19)
Source: Rummagene, which extracts columns of genes from supplementary tables. Genes are given as human symbols even where the study used another organism, and not in the table's order.

Column: mmc1.xlsx-Table_S7-Unnamed_53
Genes (1083): A2ML1, AARD, AASS, ABCA3, ABCA5, ABCB11, ABCC11, ABCC3, ABCC6, ABRACL, ACAP1, ACE, ACOT12, ACOT6, ACSM4, ACSM6, ACTR3C, ADAM18, ADAM23, ADAM7, ADAMTS13, ADARB1, ADCY1, ADGRB3, ADGRD1, ADGRG5, ADGRL2, ADRA2A, ADRA2C, AHNAK2, AHR, AHRR, AIFM3, AJAP1, AK5, AKR1C3, AKR1D1, AKR1E2, ALAS1, ALDH1A1, ALDH8A1, ALKAL1, ALKBH8, ALOXE3, ALPL, AMIGO2, ANGPTL1, ANGPTL5, ANK1, ANK2, ANKDD1B, ANKRD29, ANKRD30B, ANKRD30BL, ANKRD33B, ANKRD34A, ANKRD55, ANKRD7, ANO1, ANO4, AP1G2, AP1M2, AP1S3, APBA1, ARFGEF3, ARFIP2, ARG1, ARG2, ARHGAP20, ARHGAP22, ARHGEF33, ARHGEF37, ARL9, ARRB1, ARRDC2, ARV1, ASB14, ASGR1, ASTE1, ASTN1, ASTN2, ASXL3, ATG9B, ATP12A, ATP23, ATP2A3, ATP2B2, ATP2C1, ATP4A, ATP6V0A4, ATP6V1E2, ATP8A1, ATP8A2, ATP8B2, ATP8B4, ATRNL1, ATXN7L2, AUTS2, B3GALT1, B3GAT2, B3GLCT, B3GNT4, BACH1, BAIAP2L1, BBS7, BCL11A, BEAN1, BICDL1, BMAL1, BPIFB4, BTBD8, BZW2, C10orf67, C11orf42, C15orf61, C16orf95, C19orf73, C1orf216, C20orf203, C20orf204, C20orf96, C3orf80, CA4, CA8, CABP7, CABYR, CACNA1A, CACNA1B, CACNA1G, CACNA2D2, CACNB4, CACNG2, CADM1, CADPS2, CALB1, CALHM6, CALN1, CAMK2A, CAMK2B, CAMTA2, CAND2, CAPN14, CAPRIN2, CARMIL2, CARMIL3, CARNMT1, CASQ2, CASZ1, CATSPERB, CATSPERQ, CAV2, CCDC112, CCDC122, CCDC158, CCDC160, CCDC178, CCDC183, CCDC24, CCDC62, CCDC73, CCDC85A, CCDC85C, CCKBR, CCN5, CCNA1, CCND3, CD101, CD109, CD163L1, CD8A, CDC42BPA, CDH1, CDH11, CDH12, CDH13, CDH18, CDH3, CDK14, CDKL2, CDPF1, CDS1, CELA2B, CELF2, CEP126, CES4A, CFAP119, CFAP126, CFAP206, CFAP53, CFD, CFTR, CGREF1, CHAT, CHCHD4, CHCHD7, CHD5, CHRD, CHRNA3, CHRNA5, CHRNB1, CHRNB4, CHST11, CHST15, CLEC2L, CLIC2, CLIP4, CLMP, CLUL1, CMC4, CMYA5, CNDP1, CNKSR1, CNKSR2, CNNM1, CNTN5, CNTNAP3B, CNTNAP4, CNTNAP5, COBLL1, COCH, COL24A1, COL4A2, COL4A3, COL4A4, COL5A1, COL6A3, COL6A5, COL6A6, COL8A1, COL9A2, COMTD1, CORIN, CORO2A, CPHXL, CPLX2, CPNE7, CPNE8, CPPED1, CRABP2, CRACDL, CRACR2A, CRLF1, CRYBG1, CRYBG2, CSAD, CTNNB1, CTTNBP2, CUX2, CX3CL1, CYB561D2, CYB5D1, CYP2E1, CYP2U1, CYP46A1, CYP4X1, CYP4Z1, DAB1, DAB2, DAO, DAPK1, DCC, DCDC2, DCDC2B, DCDC2C, DCLK3, DDX25, DENND5B, DEUP1, DFFB, DGCR6, DGKH, DGKI, DHRS9, DHX57, DIRAS2, DLGAP2, DLGAP3, DLK2, DMD, DMTN, DNAAF8, DNAH10, DNAH2, DNAH3, DNAI1, DNAJB2, DNAJC25, DNAJC5G, DNASE1L2, DNER, DOC2B, DOCK9, DPF1, DPH2, DPP10, DRC4, DRC5, DRP2, DSC2, DTNB, DYRK3, EBF1, EBF3, ECE2, ECEL1, EDARADD, EDEM1, EDIL3, EFNA2, EGLN3, EHD3, ELMOD1, ELOVL7, EML6, ENDOD1, ENPP3, ENPP4, ENPP5, ENTREP1, EPCAM, EPHA4, EPHA5, EPHA7, EPHA8, EPHX4, EPPK1, ERCC6, ERICH3, ERICH5, ESRP1, ESRRB, ESYT3, ETFRF1, EXOC3L4, F12, FADS3, FAM117A, FAM124A, FAM151B, FAM153A, FAM3C, FAM78B, FAM9B, FANCG, FAR2, FBLN5, FBN1, FBXL2, FBXL8, FBXO24, FBXO41, FCHO1, FDX2, FECH, FEZ2, FGD6, FGF1, FGF11, FGF17, FGF19, FGF22, FGF3, FGL2, FHOD1, FIGN, FKBP14, FLT3, FOXP1, FOXP2, FOXP4, FRMD5, FRRS1L, FSD1L, FTCDNL1, FUT8, GABBR2, GABRA1, GABRA6, GABRB2, GABRG2, GABRR1, GAL3ST4, GALNT17, GALNTL6, GALR1, GCHFR, GDPD5, GFRA1, GFRA2, GFRAL, GIPC2, GJA9, GJB7, GLB1L2, GLMN, GLRA3, GNA14, GNAL, GNAQ, GNAT3, GNB3, GNG2, GOLGA6L4, GOLIM4, GPC3, GPD1L, GPLD1, GPR12, GPR143, GPR160, GPR26, GPR39, GPR61, GPR85, GPRIN2, GRAMD1C, GRB14, GREB1, GRID2, GRID2IP, GRIK1, GRIK4, GRK6, GRM4, GRM7, GSG1L, GUCA1B, H2AC25, HAPLN2, HAS1, HBQ1, HCN1, HCN2, HCN3, HCN4, HDHD3, HEATR4, HECW1, HEPH, HERC3, HES7, HGFAC, HMGCLL1, HOOK1, HPGD, HRH1, HRH2, HS3ST2, HS6ST3, HSF4, HSPA12A, HUNK, ID2, IFIT1, IFNLR1, IGFBP3, IL1RAPL2, IL22, IL34, IL36R, IMMP2L, ING1, INHA, INPP4A, INSL6, INSYN2B, INTS7, IQANK1, IRAK3, ISLR2, ITGA3, ITPKA, ITPR1, ITPRID1, JADE1, JAKMIP1, JAKMIP3, JPH4, KATNAL2, KCNB1, KCNE1, KCNH3, KCNH4, KCNIP1, KCNJ5, KCNJ9, KCNK12, KCNK2, KCNK4, KCNMA1, KCNN2, KCNQ3, KCNQ4, KCNT1, KCTD1, KCTD16, KCTD19, KCTD8, KIAA0319, KIAA0930, KIAA1549L, KICS2, KIF12, KIF25, KIF6, KITLG, KLF5, KLHL1, KLHL34, KLHL4, KLHL41, KLHL5, KRTCAP3, L1CAM, L2HGDH, LACC1, LACTB2, LAIR1, LAMC2, LDB2, LECT2, LGALS8, LHX1, LIME1, LIN28B, LINGO2, LINGO3, LIPI, LLGL2, LMO1, LMO7, LNX1, LPIN1, LPL, LRFN5, LRRC34, LRRC36, LRRC3B, LRRC63, LRRC7, LRRIQ1, LRRIQ3, LRRN3, LSM11, LSMEM1, LTBP4, LXN, LY6H, LYG2, LYPD1, MACIR, MACROD2, MAL2, MAN1A1, MAP3K21, MAP7, MAP7D2, MAPK13, MAPK4, MATCAP1, MATN4, MATR3, MBLAC1, MBLAC2, MBOAT1, MCC, MCF2, MDFIC, MDGA1, MDGA2, ME1, ME3, MEF2C, MEI1, MEIG1, MEIOB, MELTF, MESP1, METTL24, MEX3C, MICAL3, MICU3, MID2, MISP3, MNMIP1, MORN2, MOV10L1, MSRB3, MST1, MTMR7, MTMR8, MTUS1, MTUS2, MUC3A, MUC4, MVD, MVP, MYB, MYCBP, MYD88, MYO1D, MYO5B, NALF2, NAT16, NAV3, NBPF20, NCOA7, NDFIP2, NDNF, NDRG1, NDUFA5, NECAB2, NEFM, NEIL1, NEK10, NELL1, NETO2, NEXN, NGFR, NIBAN3, NIPAL1, NIPAL2, NIPSNAP3B, NIT2, NMD3, NME3, NMUR1, NOL3, NOS1, NOXO1, NPAP1, NPAS3, NPFFR2, NPM2, NPR2, NPTN, NR1I3, NRG1, NRK, NRSN1, NTAN1, NTM, NTRK3, NTSR2, NUFIP1, NUP210L, NUP93, NWD1, NXNL2, NXPH4, OCIAD2, OGDHL, OPCML, OPRL1, OPTN, OR2AG2, OR2L3, OR6A2, OSBP2, OSBPL10, OSBPL3, OSBPL6, OSCAR, OTUB2, OVCH1, P2RX5, PABIR1, PACSIN1, PAK6, PANX2, PAPPA, PARD3B, PATE2, PCDH17, PCDHA10, PCDHA12, PCDHA4, PCDHA5, PCDHGA9, PCLO, PCNX2, PCOLCE, PCOLCE2, PCP4, PCP4L1, PCSK2, PDCD1LG2, PDCD4, PDE11A, PDE1B, PDE1C, PDE4C, PDE6B, PDE6C, PECR, PENK, PEX39, PFKFB1, PFN4, PGM2, PHF24, PIP5K1B, PIP5KL1, PITPNM3, PKIA, PKLR, PLAC9, PLCB2, PLCH2, PLCXD3, PLD5, PLEKHA5, PLEKHG4B, PLP2, PLPP2, PLS1, PLXDC2, PNCK, PNMT, PNOC, POFUT3, POLR3G, POP1, POSTN, POU2AF3, PPCS, PPFIA2, PPL, PPP1R16B, PPP2R2B, PPP2R3A, PRB2, PRELID3A, PRICKLE2, PRICKLE4, PRKAA2, PRKAR2B, PRKG1, PRMT6, PRMT8, PROCA1, PROP1, PRRT4, PRSS3, PRSS53, PSD, PSG8, PTGER3, PTGES3L, PTGIS, PTPN18, PTPN20, PTPN5, PTPRE, PTPRG, PTPRM, PTPRR, PVALEF, R3HDM1, RAB27B, RAB33B, RABGGTA, RALGPS2, RALYL, RANBP17, RAPGEF4, RAPGEF5, RAPH1, RASA4, RASGEF1A, RASGRF1, RASGRP2, RASSF7, RBM24, RBMS1, RCAN2, REC114, RELL2, RET, REXO2, RGL4, RGMB, RGS6, RGS7BP, RHEBL1, RHOU, RHOV, RIC3, RIMS3, RNF113A, RNF128, RNF19B, RNF207, RNF212, RNF26, RNLS, RORA, RORB, RPN1, RRAS2, RRS1, RSPH9, RTF1, RTN4IP1, RTN4RL1, RUNDC3B, RYR2, SACK1B, SAMD3, SAMD8, SARS2, SCAMP1, SCARF2, SCMH1, SCN2A, SCN2B, SCN3A, SCN9A, SCTR, SDC1, SDK1, SDR16C5, SDR42E2, SEC14L5, SELENOM, SEMA3D, SEMA3F, SEMA4F, SERINC2, SFMBT2, SFTPD, SGMS2, SH2D3A, SH2D4B, SH3RF1, SHANK2, SHH, SHISA4, SHISA6, SHISA9, SHLD3, SIAH3, SIDT1, SIGIRR, SIRT5, SKOR1, SKOR2, SLA, SLC16A10, SLC16A13, SLC18A2, SLC1A6, SLC22A14, SLC22A15, SLC22A4, SLC22A5, SLC23A2, SLC25A30, SLC25A40, SLC26A8, SLC27A2, SLC27A3, SLC28A2, SLC30A3, SLC30A4, SLC37A1, SLC39A8, SLC41A2, SLC4A9, SLC52A1, SLC5A2, SLC5A8, SLC60A1, SLC67A2, SLC6A15, SLC6A16, SLC6A17, SLC6A7, SLC9A5, SLC9A7, SLC9B2, SLCO4C1, SLIT1, SLITRK2, SLITRK5, SMIM17, SMTNL1, SNAI3, SNED1, SNORC, SNX10, SNX16, SNX22, SORCS1, SORCS3, SORL1, SOS2, SPAG17, SPATA18, SPATA21, SPATA6L, SPHK1, SPINT1, SPINT2, SPMIP1, SPMIP5, SPOCK3, SPRY3, SPTAN1, SPTBN4, SPTBN5, SRGAP1, SRRM3, SRRM4, SSC4D, SSUH2, ST6GALNAC3, ST6GALNAC5, ST8SIA3, STAC, STAT4, STEAP1, STEAP2, STK31, STK32A, STOX1, STPG1, STPG4, STRC, STX12, SULT1A1, SULT1A2, SULT4A1, SUSD5, SUV39H1, SVIL, SWSAP1, SYBU, SYCE1, SYN2, SYN3, SYS1, SYT1, SYT12, SYT14, SYT16, SYT2, SYT5, TAF4B, TBC1D1, TBC1D4, TBP, TCEANC, TCHH, TDRD5, TDRD6, TEDC1, TENM2, TENM3, TEPSIN, TES, TESMIN, TFAP2A, TFB2M, TFR2, TG, TGFA, TGFBR3, TIMM17B, TIMM8A, TIMP3, TMC2, TMEFF2, TMEM126B, TMEM132C, TMEM132D, TMEM179, TMEM191B, TMEM191C, TMEM200A, TMEM213, TMEM26, TMEM263, TMTC1, TMTC2, TNFAIP2, TNS2, TP53TG5, TP63, TPRG1, TPRG1L, TPST1, TRAF5, TRANK1, TRIB1, TRIB3, TRIM11, TRIM14, TRIM17, TRIM32, TRIM46, TRIM54, TRIM7, TRIM72, TRIP10, TRMT6, TRPC3, TRPC4, TRPM2, TRPM3, TRPM6, TRPV5, TSPAN2, TST, TTC39A, TTC39B, TTC39C, TTC5, TTC9B, TTLL13, TUBA8, TXNDC11, TXNDC16, UBASH3B, UBE2E2, UBE3A, UCHL1, UCHL3, UNC79, UPP1, VASH2, VAV3, VCF2, VEZT, VIT, VLDLR, VSTM2L, VSTM5, VWA8, VWCE, WASF3, WASL, WBP2NL, WDR17, WDR19, WDR55, WDR93, WDR97, WNT10B, WNT16, WNT7B, WWC2, XDH, XKR6, XKR9, XPR1, XYLT2, YDJC, ZBED8L, ZBTB38, ZCCHC12, ZDHHC11, ZDHHC2, ZFAND1, ZFP41, ZFR2, ZGLP1, ZNF185, ZNF215, ZNF225, ZNF341, ZNF385D, ZNF420, ZNF467, ZNF540, ZNF541, ZNF576, ZNF582, ZNF618, ZNF622, ZNF79, ZNF829, ZXDA

Column: mmc1.xlsx-Table_S7-Unnamed_54
Genes (1036): A1BG, A2ML1, AASS, ABCA10, ABCA5, ABCA6, ABCB11, ABCC11, ABCC3, ABCC8, ABCG4, ABHD11, ABHD5, ABHD8, ACAP1, ACOT12, ACOT6, ACOXL, ACSM4, ACSM6, ACTR3C, ADAM18, ADAM23, ADAM29, ADAM7, ADAM8, ADAMTS13, ADAMTS19, ADARB1, ADCY1, ADGRA2, ADGRB3, ADGRG5, ADGRL1, ADGRL2, AHNAK2, AHRR, AIFM3, AK5, AKAP7, AKR1C3, AKR1D1, AKR1E2, ALDH1A1, ALDH1A3, ALDH8A1, ALOXE3, ANGPTL1, ANGPTL5, ANK1, ANK2, ANKDD1B, ANKEF1, ANKRD20A1, ANKRD29, ANKRD30B, ANKRD30BL, ANKRD33B, ANKRD34A, ANKRD49, ANKRD55, ANKRD7, ANO1, ANO4, ANXA11, ANXA2, AP1G2, AP1M2, AP1S3, ARAP2, ARFGEF3, ARG1, ARG2, ARHGAP20, ARHGAP22, ARHGAP26, ARHGEF33, ARL9, ARMC12, ARPC5L, ASB13, ASIC1, ASIC2, ASTE1, ASTN2, ASXL3, ATAD3C, ATG9B, ATP12A, ATP13A5, ATP23, ATP2A3, ATP2B2, ATP2C1, ATP6V0A4, ATP6V1E2, ATP8A1, ATP8A2, ATP8B2, ATRNL1, AUTS2, B3GALNT2, B3GLCT, B3GNT4, BBS10, BBS7, BCL11A, BICDL1, BMAL1, BOK, BPIFB4, BRINP1, BTBD8, C11orf42, C11orf71, C12orf56, C15orf61, C16orf95, C17orf78, C19orf73, C1orf162, C20orf203, C20orf204, C2orf66, C3orf80, C4orf50, C6, C6orf141, CA11, CA4, CA8, CACNA1A, CACNA1B, CACNA1G, CACNB4, CACNG2, CACNG5, CACTIN, CADM2, CADPS2, CALB1, CALHM6, CAMK2B, CAND2, CAPN12, CAPN14, CAPN15, CARMIL2, CARMIL3, CARNMT1, CARTPT, CASKIN1, CASQ2, CATSPERB, CATSPERD, CATSPERZ, CBY3, CCDC122, CCDC178, CCDC61, CCDC62, CCDC73, CCDC78, CCDC85A, CCDC92, CCN5, CCNA1, CD101, CD163L1, CD83, CD8A, CDC42BPA, CDH1, CDH11, CDH12, CDH13, CDH18, CDH9, CDKL2, CDS1, CDYL2, CEP126, CFAP161, CFAP206, CFAP263, CFD, CFTR, CGREF1, CHAT, CHD5, CHRD, CHRNB1, CHRNB4, CHRNE, CHST11, CHST15, CIAO3, CIB2, CKMT1A, CLDN20, CLEC2L, CLMP, CLUL1, CMYA5, CNKSR2, CNNM1, CNTN3, CNTN6, CNTNAP3, CNTNAP3B, CNTNAP4, CNTNAP5, COL24A1, COL4A2, COL4A3, COL4A4, COL5A1, COL6A3, COL6A5, COL6A6, COL7A1, COL8A1, COL9A2, COLEC10, COMTD1, CORIN, CORO2A, CPEB1, CPLX2, CPNE8, CPNE9, CPPED1, CPT1B, CRACR2A, CRY1, CRYBG2, CSAD, CSMD3, CTBS, CTTNBP2, CUL7, CYB561D2, CYB5D1, CYGB, CYP2C8, CYP2D6, CYP2E1, CYP46A1, CYP4X1, CYRIA, DAB1, DAO, DCAF4, DCDC2C, DDX25, DDX43, DENND5B, DGKG, DGKH, DGKI, DHRS11, DHRS9, DHX33, DHX57, DIRAS2, DIRAS3, DLGAP3, DLK2, DMD, DMRTC1B, DMTN, DNAH10, DNAH11, DNAH3, DNAJB2, DNAJC28, DNASE1L2, DNER, DOLK, DPF1, DPP10, DPY19L1, DRP2, DSC2, DTNB, DUSP15, DYRK3, EBF1, EBF2, EBF3, ECE2, ECEL1, EDEM1, EDIL3, EEF2K, EFNA3, EFNA5, EGLN3, EHD3, ELMOD1, ELOVL7, EML6, ENDOD1, ENPP4, ENPP5, ENTREP1, EPCAM, EPCIP, EPHA4, EPHA8, EPHX4, EPPK1, EPS8L1, EPS8L2, ERICH3, ERMP1, ESRP1, ESRRB, ESYT3, EVA1C, EXOC3L1, EXOC3L4, F10, F12, FADS3, FAHD2B, FAM124A, FAM151B, FAM153A, FAM228A, FAM3C, FAM43A, FAM78B, FAM9B, FAR2, FAT4, FBN1, FBXL17, FBXL2, FBXO2, FBXO24, FBXO41, FCHO1, FDX1, FEZ2, FGD4, FGD6, FGF11, FGF17, FGF3, FGF9, FGFRL1, FGL2, FIGN, FKBP14, FLT3, FOXP2, FOXP4, FRMD6, FRMPD3, FRRS1L, FXN, FZD8, G6PD, GABBR2, GABRA1, GABRA6, GABRB2, GABRG2, GALNT17, GALNT7, GALNTL6, GARIN2, GCHFR, GDPD5, GFOD1, GFRA1, GFRA2, GLRA3, GLT1D1, GNAL, GNAQ, GNB3, GNG2, GOLIM4, GPLD1, GPR12, GPR137C, GPR160, GPR26, GPR39, GPR61, GPR85, GPRIN2, GRB14, GRID2, GRID2IP, GRIK1, GRIK4, GRIN1, GRM1, GRM7, HAS1, HBQ1, HCCS, HCN1, HCN2, HDHD3, HEATR4, HEBP2, HEPH, HERC3, HES7, HGFAC, HID1, HLF, HMGCLL1, HMSD, HOOK1, HPGD, HPX, HRH1, HRH2, HS3ST2, HS6ST3, HSF4, HSPA12A, HTR1B, HTR5A, HUNK, ID2, IFIT2, IGF1, IGFBP3, IGFL4, IGSF22, IL12RB2, IL1RAPL2, IL22, IL36R, IMMP2L, INHA, INPP4A, INSL6, INSYN2B, IQANK1, IRAK3, ISM1, ITPKA, ITPR1, ITPRID1, JADE1, JADE2, JAKMIP1, JAKMIP3, JPH1, JPH4, JUP, KATNAL2, KCNB1, KCNC3, KCNE1, KCNH4, KCNIP1, KCNIP4, KCNJ3, KCNJ9, KCNK12, KCNK4, KCNMA1, KCNMB2, KCNMB3, KCNN1, KCNN2, KCNQ3, KCNQ4, KCNS2, KCNT1, KCP, KCTD1, KCTD16, KCTD19, KCTD8, KIAA0319, KIAA0930, KIAA1549L, KIF12, KIF6, KIFC2, KITLG, KLF5, KLF8, KLHL1, KLHL29, KLHL34, KLHL4, KLHL5, KRT32, KRTCAP3, L2HGDH, LACC1, LAMC2, LARGE1, LHX1, LIN28B, LINGO2, LINGO3, LLGL2, LMNTD2, LMO7, LNX1, LPCAT4, LPIN1, LRFN5, LRRC26, LRRC34, LRRC36, LRRC3B, LRRC4C, LRRC63, LRRC73, LRRN3, LRRTM4, LSM11, LSMEM1, LSMEM2, LXN, LYG2, LYPD1, MACIR, MACROD2, MAGEC3, MAGEL2, MAIP1, MAN1A1, MAN2A2, MAOB, MAP3K21, MAP7, MAP7D2, MAPK13, MATK, MATN3, MATR3, MBLAC2, MBOAT1, MCF2L2, MCRIP2, MDFIC, MDGA1, ME1, MEF2C, MEIOB, METTL24, MGAT4C, MGAT5, MID2, MIEF2, MIEN1, MIS18A, MISFA, MISP3, MLANA, MMEL1, MNMIP1, MORN2, MOV10L1, MPV17L2, MRM1, MRPL34, MSR1, MSRB1, MSRB3, MST1, MTMR11, MTUS1, MTUS2, MUC3A, MUC5B, MYBPHL, MYD88, MYO15A, MYO1D, MYO3B, N4BP3, NABP2, NATD1, NAV3, NCR3LG1, NDNF, NECAB2, NEFM, NEK10, NETO2, NEURL2, NEXN, NGFR, NIP7, NIPAL1, NIPAL2, NIPAL3, NIPSNAP3B, NIT2, NMB, NMD3, NMUR1, NOL3, NOP16, NOS1, NOXO1, NPAP1, NPFFR2, NPIPA2, NPIPB15, NPM2, NPPC, NPSR1, NPTN, NPY5R, NRG1, NRK, NRSN1, NUDT17, NUP210L, NUP93, NXPE1, NXPH4, NYAP2, OBSCN, OCSTAMP, OGDHL, OIT3, OPCML, OPRL1, OPRM1, OR2AG2, OSBPL10, OSBPL3, OSBPL6, OSCAR, OVCH1, OXSM, OXTR, P2RX5, P3H3, PACSIN1, PAK6, PANX3, PAPPA, PARP10, PATJ, PCDH17, PCDH19, PCDHA12, PCDHA4, PCDHB2, PCDHGA3, PCLO, PCNX2, PCOLCE, PCOLCE2, PCSK2, PDC, PDCD4, PDE11A, PDE1B, PDE1C, PDE4C, PDE6B, PDE6C, PENK, PFKFB1, PFKFB3, PFN4, PGM2, PHC2, PIP4K2C, PIP5K1B, PIP5KL1, PITPNM3, PKD1L1, PKLR, PLAAT1, PLAC9, PLAGL1, PLCB1, PLCB4, PLCXD3, PLD5, PLD6, PLEKHA5, PLEKHD1, PLGLB2, PLPP2, PLPP7, PLS1, PM20D1, PNCK, PNMT, PNOC, PNPLA4, POLN, POLR3B, POLR3G, POU2AF3, PPARGC1A, PPFIA3, PPL, PPP1R16B, PPP1R17, PPP1R3A, PRADC1, PRICKLE2, PRICKLE4, PRKAA2, PRKCB, PRKCG, PRKG1, PRMT8, PROCA1, PROCR, PROP1, PRSS3, PRSS36, PRSS53, PSD, PSG8, PSTPIP2, PTGES3L, PTGFRN, PTPN20, PTPN5, PTPRE, PTPRM, PTPRN, PTPRR, PVR, R3HDM1, RAB3C, RABGGTA, RALGPS2, RALYL, RAPGEF4, RAPGEF5, RASA4, RASGRF1, RAX, RBFOX1, RBM20, RBM24, RBMS1, RCAN2, RCE1, RELL2, RFPL2, RFX8, RGL4, RGMB, RGS17, RGS6, RHBDL3, RHEBL1, RHOU, RIMS3, RIOX1, RNF113A, RNF19B, RNF207, RNF212, RNF26, RNLS, RORA, RORB, RPS6KL1, RRAS2, RRS1, RSKR, RSPH9, RTEL1, RTN4IP1, RTN4RL1, RUBCNL, RUMY2, RUNDC3B, RYR1, RYR2, SACK1H, SAMD3, SARS2, SCART1, SCG2, SCMH1, SCN2A, SCN2B, SCN3A, SCN4B, SCN7A, SCN9A, SCTR, SCUBE2, SDC1, SDHAF1, SDR16C5, SEC14L5, SEC14L6, SELENOM, SEMA3A, SEMA3B, SEMA3D, SEMA3E, SEMA3F, SEMA4F, SERPIND1, SFMBT2, SFTPD, SGK1, SGPP2, SGSM3, SH2D3A, SH2D4B, SH3BP5L, SHANK2, SHBG, SHH, SHISA6, SHISA9, SHROOM1, SIAH3, SIDT1, SIGIRR, SIRT5, SKOR1, SKOR2, SLA, SLC12A8, SLC13A3, SLC16A13, SLC17A8, SLC18A2, SLC18A3, SLC1A6, SLC22A1, SLC22A10, SLC22A14, SLC22A15, SLC22A4, SLC23A2, SLC25A30, SLC25A41, SLC26A5, SLC26A8, SLC27A3, SLC2A11, SLC35F3, SLC35F4, SLC37A1, SLC39A14, SLC39A8, SLC3A1, SLC41A2, SLC4A9, SLC52A1, SLC5A2, SLC5A8, SLC6A11, SLC6A17, SLC6A9, SLC9A2, SLC9A5, SLC9B2, SLCO4C1, SLIT1, SLITRK2, SLITRK5, SLX9, SMIM12, SMTNL1, SNED1, SNX10, SNX16, SNX22, SORCS1, SORL1, SPACA9, SPAG17, SPATA18, SPATC1, SPHK1, SPINT1, SPMIP6, SPOCK1, SPOCK3, SPRYD3, SPTAN1, SPTB, SPTBN4, SRRM3, SRRM4, SST, SSUH2, ST6GALNAC6, ST8SIA6, STAB2, STAC, STEAP2, STK32A, STK32B, STOX1, STPG1, STRC, STRIP2, STS, STX12, SULF1, SULT1A1, SULT1A2, SULT4A1, SVIL, SWSAP1, SYBU, SYN2, SYN3, SYNGR3, SYT12, SYT14, SYT16, SYT2, TAF4B, TAGLN, TBC1D4, TBL1X, TC2N, TCAP, TCEAL5, TDRD5, TDRD7, TENM3, TES, TESMIN, TEX26, TG, TGFA, TGFBR3, THAP10, THBS1, TICAM2, TIMP3, TLL2, TLN2, TMC1, TMEM126B, TMEM130, TMEM132C, TMEM132D, TMEM179, TMEM191B, TMEM191C, TMEM200A, TMEM213, TMEM26, TMEM269, TMPRSS12, TMTC2, TNFAIP2, TP63, TPPP3, TPRG1, TRAF5, TRAM1L1, TRIB3, TRIM11, TRIM14, TRIM54, TRIM58, TRIM7, TRIM72, TRIP10, TRPC3, TRPM3, TRPM6, TSACC, TTC39A, TTC39B, TTC39C, TTC7A, TTLL13, TUBA8, TXK, TXNDC16, UAP1L1, UBASH3B, UBE2E2, UBE3A, ULK3, UPP1, USP18, USP44, UTP23, VAMP1, VAV3, VIT, VSTM2L, VTCN1, VWA8, VWDE, WDR97, WFDC3, WLS, WNT16, WNT7B, WNT9A, WWC2, XDH, XKR9, XPR1, XYLT2, ZBTB32, ZBTB38, ZFAND1, ZFP92, ZFR2, ZMAT4, ZNF185, ZNF214, ZNF215, ZNF385C, ZNF385D, ZNF420, ZNF473, ZNF497, ZNF541, ZNF550, ZNF600, ZNF618, ZP3, ZSCAN22

Column: mmc1.xlsx-Table_S7-Unnamed_55
Genes (1206): ABCA13, ABCB5, ABCB9, ABCC8, ABLIM3, ABT1, ACAP3, ACLY, ACRBP, ACTL6B, ACTR1B, ACTR3B, ADAMTS10, ADAMTS4, ADAMTS8, ADCY5, ADCYAP1R1, ADD2, ADGRB2, AFF2, AFF3, AFMID, AGA, AGAP4, AHDC1, AKAIN1, AKAP14, AKT1S1, ALAS1, ALDOA, ALG1L2, ALKBH5, ALOX12, ALOXE3, ALPK1, ALPL, AMER1, AMH, AMOT, ANAPC2, ANGPTL5, ANK3, ANKDD1A, ANKH, ANKRD28, ANKRD34A, ANKRD53, ANTXR2, APC2, APCDD1L, APEH, APLP1, APMAP, ARF5, ARFGAP2, ARFIP2, ARHGAP8, ARHGEF18, ARHGEF2, ARHGEF25, ARHGEF3, ARHGEF9, ARK2C, ARL10, ARL17B, ARL4C, ARL8A, ARMC12, ARRB1, ARRDC4, ASB1, ASB16, ASNS, ASNSD1, ASPHD2, ATAD3A, ATCAY, ATF5, ATG9A, ATMIN, ATP13A1, ATP1A1, ATP6V0E2, ATP6V1E2, ATXN7L2, ATXN7L3, AZU1, B3GAT1, B4GALNT1, B9D2, BAALC, BAHD1, BAIAP2L2, BBC3, BBS10, BCAT2, BCDIN3D, BCKDHA, BCKDK, BCL11B, BCL9L, BCOR, BDNF, BEGAIN, BHLHE22, BLACAT1, BPGM, BRD3, BRME1, BRPF1, BRSK1, BTD, C14orf132, C16orf95, C1QTNF2, C1R, C20orf203, C2orf66, C2orf81, C3orf18, C4orf46, C6orf58, C8orf58, CACNA1E, CACNA1H, CACNA2D1, CACNA2D3, CALB2, CAMK2N1, CAMKV, CAMSAP3, CANT1, CARMIL3, CARTPT, CASR, CBARP, CBLN4, CBS, CBX2, CCDC157, CCDC169, CCDC177, CCDC32, CCDC71, CCDC85A, CCK, CCNG2, CCNJL, CCNQ, CCSAP, CCSER1, CCZ1, CD24, CDH10, CDHR1, CDHR2, CDIPT, CDK4, CDK5R1, CDK9, CDON, CDRT4, CELA2B, CELF2, CELF3, CELF5, CELSR2, CELSR3, CENPB, CENPW, CEP170, CEP41, CES4A, CFAP144, CFAP99, CGREF1, CHD1L, CHD3, CHL1, CHN2, CHPF, CHRNA5, CHRNB2, CHRNB4, CHST10, CHST12, CHST8, CISH, CLCN2, CLCN4, CLEC18B, CLEC4A, CLP1, CLSTN2, CMPK2, CNIH2, CNN2, CNOT2, COASY, COG8, COL13A1, COL15A1, COL19A1, COL25A1, COMMD3, CORO7, COXFA4L2, CPE, CPS1, CRHR1, CRMP1, CRYAB, CRYM, CSDC2, CSK, CSRNP1, CTTNBP2, CTXN1, CXCL13, CXXC5, CYB561D2, CYP2D6, CYP7B1, CYRIA, DACT1, DAGLA, DCC, DCHS1, DCLK3, DCLRE1B, DCX, DDOST, DDX25, DDX5, DENND10, DERL1, DGKG, DGKQ, DHFR2, DHRS12, DHRS4L2, DHX37, DHX38, DIRAS1, DISP3, DKK3, DLGAP1, DMRTA1, DMRTA2, DNAH17, DNAH3, DNAJB2, DNAJB5, DNAJC4, DNAL4, DND1, DNMT3B, DOK4, DOK6, DOLK, DOP1B, DPF3, DPH2, DPP10, DPY19L1, DPYSL5, DRAXIN, DRC5, DRG2, DSCAML1, DSCC1, DTX1, DTX2, DUSP14, DUSP19, DUSP4, DUSP8, DVL3, DYNC1I1, EFCAB5, EFEMP2, EFNB3, EIF2B1, EIF4E1B, EIF4E2, EIF4E3, EIF4EBP1, ELAPOR1, EMG1, EMID1, EML1, EML3, EMX1, EMX2, ENC1, ENDOG, ENOX1, EOMES, EPHA4, EPHA7, EPHB3, EPS15L1, EPX, ERAL1, ESYT3, EXD3, EXOSC5, EXTL3, F11R, F8A1, FAAP24, FABP5, FAHD2B, FAM107B, FAM117B, FAM131A, FAM149A, FAM161B, FAM174C, FAM216B, FAM217B, FAM53A, FAM90A1, FAR2, FASTKD5, FAT4, FBLIM1, FBN3, FBXO45, FBXO48, FCGBP, FCSK, FDXACB1, FEM1A, FEM1C, FEZF2, FGF9, FGFR1, FGFR2, FHDC1, FHOD3, FIGNL1, FIZ1, FJX1, FLRT1, FLRT3, FLYWCH2, FOXG1, FOXO3B, FOXO6, FPR1, FRMD4A, FRMD4B, FRMPD4, FURIN, FXR2, FZD4, G3BP2, G6PD, GADD45A, GAL3ST3, GALNT18, GBA1, GBGT1, GCC1, GCNT1, GEMIN4, GFER, GGPS1, GID8, GLCE, GLIS1, GLIS2, GLMP, GLRA2, GLRX2, GLT6D1, GMDS, GNA11, GNAZ, GOLGA6L2, GOLGA6L9, GOLGA7B, GPC2, GPD1, GPR12, GPR155, GPR162, GPR171, GPR27, GPR85, GPRIN1, GPSM1, GPX2, GRAMD1B, GRAMD4, GRIA2, GRIK3, GRIK5, GRIN1, GRIN2A, GRIN2B, GRINA, GRK2, GRM2, GSAP, GSPT2, GSS, GSTT2B, GTF2E1, GTF2IRD2B, GUCD1, H1-10, H2AC19, H2AC21, H2AC7, H2BC12, H4C15, HCCS, HCRTR1, HDAC10, HECW1, HEG1, HEMK2, HES6, HEY1, HGH1, HMGA1, HPCA, HPCAL1, HPS6, HRK, HS3ST1, HSD11B1L, HSDL1, HSF2BP, HSPA14, HTATIP2, HYAL1, ICA1L, IDNK, IER5, IFITM10, IGDCC3, IGFBPL1, IGLON5, IGSF21, IGSF9, IL13RA2, IMP3, INO80B, INTS1, INTS5, IQSEC3, IRF1, IRF2BP1, IRF2BP2, IRF2BPL, IRS1, ISLR2, ITGA8, ITPRID1, JAKMIP1, JOSD2, JPH3, JPT1, KALRN, KATNB1, KBTBD11, KBTBD6, KCNAB1, KCNB2, KCNH7, KCNH8, KCNIP3, KCNIP4, KCNJ11, KCNJ3, KCNJ6, KCNJ9, KCNMB4, KCNN1, KCNQ2, KCNQ3, KCTD12, KCTD14, KCTD16, KCTD5, KDM6B, KEAP1, KHDRBS2, KHDRBS3, KIAA1614, KIAA2013, KIF21B, KIF26B, KIF27, KIF3C, KIRREL3, KLF13, KLHDC8A, KLHL17, KLHL2, KLHL25, KLHL26, KLHL29, KLHL34, KLHL35, KLHL41, KPTN, KTI12, LAMB1, LARGE1, LARP6, LBH, LCMT2, LEMD1, LHX2, LIMCH1, LINGO2, LINS1, LLGL1, LMTK3, LOC102724594, LOXL3, LPCAT3, LRFN1, LRFN3, LRP3, LRP8, LRRC14, LRRC27, LRRC37A, LRRC37A2, LRRC4B, LRRC55, LRRC61, LRRC7, LRRC73, LRRC75B, LRRTM2, LRTM1, LRTM2, LRTOMT, LSM1, LTO1, LY6E, LYNX1, LYPD5, LYRM1, MACO1, MAD2L2, MAGEH1, MAGI3, MANEAL, MANSC1, MAP1LC3B2, MAP3K10, MAP3K9, MAP6D1, MAPK8, MAPT, MARCKSL1, MAS1, MBD3, MDGA1, MED22, MEPCE, MEX3A, MEX3B, MEX3D, MICAL1, MICAL2, MIEF1, MKRN3, MLANA, MLLT3, MMP11, MMP15, MOAP1, MOCOS, MOCS3, MON1A, MORC2, MORN3, MPP2, MPPED1, MRAS, MRGPRX3, MROH6, MRPL30, MRPL49, MRPS17, MS4A4E, MSRA, MTFR2, MUC6, MYBPHL, MYCBPAP, MYCL, MYCN, MYH6, MYH7, MYL11, MYO16, MYO1H, MYO5B, MYOCD, MYOT, MYRFL, MYT1L, NABP2, NACAD, NAIF1, NANOS1, NANOS3, NAPA, NAPRT, NATD1, NBL1, NBPF12, NBPF3, NBPF9, NCAPH2, NCBP2, NCDN, NCOR2, NDP, NECAB1, NECAP1, NEDD4L, NELL1, NEURL1, NEUROD1, NEUROD2, NEUROD4, NEUROD6, NEUROG2, NFASC, NFE2L3, NFIA, NFIB, NFIL3, NFIX, NGEF, NHLH1, NHSL3, NKAIN1, NLE1, NME9, NMNAT3, NMRAL1, NOC4L, NOL4, NOL6, NOVA2, NOX3, NOXA1, NPAS2, NPIPA5, NPIPA8, NPIPB11, NPIPB13, NPIPB15, NPIPB3, NPR3, NPTX1, NPTX2, NPTXR, NR2F1, NR3C2, NR4A2, NR4A3, NRAS, NRGN, NRN1, NRP1, NRP2, NRXN1, NSG2, NSMF, NTF3, NTSR1, NUAK1, NUDT3, NUMBL, NUTF2, NXPH3, OCA2, ODC1, OLFM2, OPRD1, OSBPL5, OSTM1, OTX1, P2RX6, P4HA2, PACC1, PAF1, PAK3, PALM, PALMD, PATZ1, PAX8, PCDH20, PCDHA12, PCDHA13, PCDHB10, PCDHB13, PCDHB2, PCDHB3, PCDHB4, PCDHB5, PCDHB6, PCDHB9, PCDHGA11, PCDHGA9, PCYOX1, PDCL, PDE2A, PDE3B, PDE6A, PDE9A, PDIK1L, PDLIM4, PDP2, PDPK1, PDPR, PDXP, PFKFB1, PGAP1, PGBD4, PHACTR3, PHLDA1, PHTF1, PHYHIP, PIANP, PIERCE1, PIGQ, PIGW, PIK3R1, PIK3R2, PIPOX, PJA1, PJVK, PKD1, PKP2, PLAC1, PLCD3, PLCXD2, PLD2, PLEKHG5, PLK5, PLPP5, PLPP7, PLPPR4, PLPPR5, PLS1, PLXNA2, PLXNA4, PML, PMS2, PNMA8A, PNMA8B, PNPLA4, PODN, PODXL2, POGK, POLDIP2, POLR2J2, POLR3E, POMZP3, POU2F2, POU6F2, PPIF, PPM1N, PPP1R13L, PPP1R16A, PPP1R17, PPP1R26, PPP1R9B, PPP2R1A, PPP2R2B, PPP2R5B, PRAG1, PRDM8, PRKAG2, PRKCE, PRKCZ, PRKG2, PRKX, PRMT6, PROKR2, PROX1, PRR13, PRR14, PRR36, PRR4, PRR7, PRSS51, PRSS55, PRUNE2, PSD, PSD2, PSPN, PTGFR, PTK6, PTP4A2, PTPMT1, PTPRO, PTPRQ, PTPRS, PTPRZ1, PTX3, PUS3, PVALEF, PWWP2B, PXDN, PXDNL, PXMP4, PYCR1, PYCR2, QNG1, QPCTL, QSOX1, QTMAN, RAB11FIP2, RAB24, RAB39B, RAB3A, RABGGTA, RAD51D, RAI14, RARG, RASA4B, RASD1, RASGRF2, RAVER1, RBFOX1, RBFOX3, RBM15B, RBM42, RBM43, RBP1, RCAN1, RCC2, RCOR2, REPIN1, RERG, RFX3, RGPD8, RHEX, RHOBTB2, RNF122, RNF141, RNF146, RNF166, RNF182, RNF212B, RPL7L1, RPP14, RPRM, RPRML, RPS6KL1, RPUSD1, RRP9, RSAD1, RSAD2, RSPO2, RSPO3, RTL5, RTL6, RTN2, RTN4RL2, SAMD14, SATB2, SBF1, SCAF1, SCGB1A1, SCGN, SCHIP1, SCIMP, SCN2B, SCRN3, SCRT2, SCUBE1, SDR42E2, SEC24C, SEL1L3, SEMA3C, SEMA4C, SEMA4D, SEMA5A, SEMA5B, SEMA6B, SEMA6C, SEMA7A, SEPTIN3, SEPTIN5, SERTAD3, SETD7, SEZ6, SEZ6L2, SF3A2, SFRP1, SFXN3, SFXN4, SH2D4B, SH3BP5, SH3KBP1, SH3PXD2A, SH3RF3, SHB, SHC3, SHD, SHF, SIGMAR1, SIRAL1, SIRT4, SLA, SLC16A13, SLC16A7, SLC17A6, SLC17A7, SLC1A2, SLC22A17, SLC22A23, SLC24A5, SLC25A20, SLC25A34, SLC29A4, SLC36A2, SLC39A3, SLC44A5, SLC45A1, SLC46A3, SLC4A10, SLC61A1, SLC66A1, SLC8A3, SLCO4A1, SLCO5A1, SLIT3, SLITRK3, SMARCB1, SMIM10L2B, SMN1, SMOC1, SMPD1, SMTNL1, SMUG1, SNAPC2, SNCB, SNRNP200, SNURF, SNX15, SNX17, SNX21, SOCS5, SOCS7, SOHLH2, SORBS2, SORT1, SOWAHC, SOX11, SOX12, SOX15, SOX4, SPDYE1, SPDYE2, SPDYE2B, SPDYE6, SPHK2, SPIN3, SPINK2, SPIRE1, SPMIP2, SPRED2, SPRED3, SPRYD3, SPSB3, SPTBN2, SSRP1, SSTR2, SSX2IP, ST6GALNAC4, STAC3, STARD13, STAT1, STMN4, STON2, STPG4, STUM, STX6, SULF2, SULT1A2, SULT1A3, SUN2, SUSD1, SUSD4, SUSD6, SUV39H1, SWSAP1, SYNDIG1, SYNPO2L, SYNPR, SYS1, SYT3, SYT6, SYTL5, TADA2B, TANC2, TAX1BP3, TBC1D3D, TBC1D3L, TBR1, TCF4, TCP11X2, TEKTIP1, TENM4, TFAP2C, TFIP11, TGFBR1, THAP1, THAP7, THBS1, THRA, THSD7A, TICAM2, TIGD3, TIMM44, TINF2, TIPE3, TLCD3B, TLE6, TLL1, TMC2, TMCO6, TMEM129, TMEM132A, TMEM151B, TMEM158, TMEM169, TMEM17, TMEM177, TMEM179, TMEM185A, TMEM204, TMEM229B, TMEM250, TMEM265, TMEM35A, TMEM63C, TMEM74, TMEM86B, TMUB2, TNK1, TOP1MT, TOPORS, TOR3A, TP53I11, TPRA1, TPTE, TRAF7, TRIAP1, TRIM17, TRIM28, TRIOBP, TRPC5, TRPC5OS, TSKU, TSPAN15, TSPAN16, TSPAN18, TSPAN33, TSPAN5, TSPYL4, TSTD1, TTBK1, TTC28, TTLL12, TTLL13, TTYH2, TUBA1C, TUBB4A, UBALD1, UBE2L6, UBE2Q1, UBE2QL1, UBL4A, UBQLN2, UBTF, UCP2, ULK1, UNC5A, UNC5D, UNKL, UPK1B, UROD, USB1, USP11, USP20, USP21, USP49, VANGL2, VARS1, VASH1, VASH2, VCF2, VCP, VCX, VPS11, VPS26B, VRK1, VSX1, VXN, WAS, WASHC1, WDR18, WDR86, WDR88, WDR97, WNT5B, WRAP53, WSCD2, XAB2, XK, YIPF7, YPEL4, YRDC, ZBED1, ZBTB16, ZBTB18, ZBTB20, ZBTB3, ZBTB34, ZBTB46, ZBTB5, ZBTB6, ZC2HC1B, ZC3H11A, ZCCHC3, ZDHHC11, ZDHHC11B, ZDHHC22, ZDHHC23, ZEB2, ZFPM2, ZFTA, ZFY, ZIK1, ZMIZ1, ZMYND19, ZNF135, ZNF18, ZNF182, ZNF184, ZNF268, ZNF286A, ZNF304, ZNF316, ZNF384, ZNF446, ZNF468, ZNF48, ZNF488, ZNF496, ZNF497, ZNF501, ZNF503, ZNF513, ZNF536, ZNF547, ZNF554, ZNF574, ZNF576, ZNF582, ZNF589, ZNF598, ZNF599, ZNF608, ZNF622, ZNF669, ZNF671, ZNF682, ZNF688, ZNF689, ZNF711, ZNF761, ZNF765, ZNF768, ZNF775, ZNF787, ZNF804A, ZNF865, ZNF98, ZPR1, ZSCAN12, ZSCAN16, ZSCAN2, ZSCAN22, ZSCAN31, ZSWIM3, ZSWIM4, ZXDA, ZXDB
